Paper: PMC11275042
Gene lists read by software from the paper's tables and supplementary files (Rummagene). Names were converted to human gene symbols, whatever the organism studied; row order is not kept.

Column: biomolecules-14-00824.nxml-Table_A1-Blood-Based_Measure_Median_and_IQR
Genes (14): CCL20, CD6, CDCP1, CXCL13, CXCL9, FLRT2, GFAP, IL12B, MOG, PRTG, SERPINA9, TNFRSF10A, TNFRSF11B, VCAN
